Paper: PMC11925789
Gene lists read by software from the paper's tables and supplementary files (Rummagene). Names were converted to human gene symbols, whatever the organism studied; row order is not kept.

Column: DataSheet9.csv--Unnamed_0
Genes (1082): A2M, A4GALT, ABCG2, ABI3, ABLIM1, ACKR3, ACKR5, ACP2, ACP5, ACSM3, ACTA2, ACTG1, ACTN4, ADAM15, ADAMTS1, ADAMTS4, ADAMTS5, ADAMTS9, ADD3, ADGRG1, ADIRF, ADRM1, AGT, AHNAK, AIF1, AIF1L, AKAP17A, AKAP19, AKAP8L, AKR1B1, AKR1C3, ALDH6A1, ALOX5AP, ALPL, ANGPT2, ANGPTL4, ANKRD11, ANKRD37, ANKS1A, ANP32B, ANTXR2, ANXA1, ANXA2R, ANXA3, ANXA4, AOC3, AP2A2, AP2S1, AP3D1, APCS, APLN, APLP2, APOE, APOH, APRT, AQP1, ARHGAP24, ARHGDIB, ARHGEF3, ARL15, ARL4D, ARL6IP5, ARPC1B, ARPP19, ARRDC2, ARRDC3, ART4, ASAP1, ASRGL1, ASS1, ATF4, ATG4A, ATP13A3, ATP1B1, ATP1B3, ATP5F1B, ATP5F1D, ATP5F1E, ATP6V1F, ATP8B1, ATRNL1, AVPI1, B2M, B3GNT5, BBLN, BBS2, BCAM, BCL3, BEX1, BGN, BHLHE40, BID, BLOC1S1, BMERB1, BMP2, BMPER, BMPR2, BMX, BRD2, BRI3, BRIX1, BST2, BTG1, BTG2, C11orf96, C12orf57, C17orf67, C1QA, C1QB, C1QBP, C1QC, C1QTNF1, C1orf115, C2, C2CD4B, C3, C5AR2, C7, CA2, CALD1, CALM2, CALR, CAP1, CAPNS1, CARD16, CAV1, CAV2, CAVIN1, CAVIN3, CCDC68, CCDC71L, CCDC74A, CCDC80, CCL23, CCL3, CCL3L1, CCL5, CCN1, CCN2, CCNE2, CCNG1, CCNI, CCT2, CD109, CD14, CD164, CD200, CD320, CD34, CD36, CD3D, CD4, CD47, CD52, CD59, CD74, CD93, CDA, CDC42, CDC42BPA, CDC42EP2, CDC42EP3, CDC42EP4, CDC50A, CDH5, CDK9, CDKN1B, CDV3, CEACAM1, CEBPB, CEBPD, CEBPZ, CEMIP2, CEP112, CEP350, CEP68, CETP, CFH, CFP, CHST11, CITED2, CKAP2, CLDN5, CLEC1B, CLEC4G, CLEC4M, CLIC4, CLPTM1, CLSTN1, CLSTN3, CLTA, CMTM3, CNN3, CNOT6L, CNPY2, CNST, COL6A2, COLEC12, COLGALT1, COMT, COTL1, COX14, COX17, COX7A1, COXFA4, CPM, CPNE2, CPS1, CPVL, CREBRF, CRELD2, CRHBP, CRIM1, CRIP2, CRTAP, CSF1, CSNK1A1, CSNK2B, CSRP1, CST7, CTBP2, CTNNAL1, CTSB, CTSD, CTSL, CTSO, CTSS, CTTNBP2NL, CTU1, CUBN, CUL3, CXCL16, CXCL8, CXCR4, CYBA, CYP20A1, CYP2A6, CYP2E1, CYP3A4, CYSTM1, CYTH1, CYYR1, DAAM1, DAB2, DAPK1, DDOST, DDT, DDX18, DDX21, DDX3X, DECR1, DEGS1, DEPP1, DHCR24, DIPK2B, DKK2, DKK3, DLC1, DLD, DLL4, DNAJB11, DNAJC1, DNAJC15, DNASE1L3, DNTTIP2, DOCK9, DPY19L4, DPYSL3, DSE, DST, DSTN, DTD1, DUSP1, DUSP2, DUSP5, DYNC1H1, DYNLRB1, EBF1, ECE1, ECM1, ECSCR, EDF1, EDN1, EDNRB, EEF1A1, EEF1B2, EEF1D, EEF2, EEIG1, EFCAB14, EFNB2, EGFL7, EGFLAM, EGR1, EHD2, EHD3, EIF2S1, EIF2S2, EIF3K, EIF4B, EIF4E2, EIF4EBP1, EIF5, ELOA, EMILIN1, EMP1, EMP2, EMP3, ENC1, ENO2, ENPP2, ENTPD1, EOLA1, EPHA2, EPOR, EPS15, EPSTI1, ERICH1, ERO1A, ERRFI1, ESCO1, ESM1, ETS2, EXOC3L1, EXOC6, F11R, F2, F2R, F2RL3, F8, FABP4, FABP5, FAM107A, FAM107B, FAM110D, FAM167B, FAM43A, FAM89A, FAU, FBLIM1, FBLN2, FBLN5, FCER1G, FCGR2B, FCGRT, FCHSD2, FCN2, FCN3, FEZ1, FGL1, FILIP1, FILIP1L, FIS1, FKBP1A, FKBP5, FLNA, FLNB, FN1, FOLH1, FOS, FOSB, FOXP1, FSTL1, FTH1, FXYD5, FZD6, G3BP2, GABARAPL1, GABARAPL2, GADD45A, GADD45B, GADD45G, GALNT1, GALNT14, GALNT15, GAPDH, GATA4, GATM, GBP4, GCLM, GDF15, GFUS, GIMAP4, GIMAP7, GIPC2, GJA1, GJA5, GLB1L, GLO1, GLRX5, GLUL, GMFG, GMNN, GNAS, GNB2, GNG11, GNL3, GNLY, GNS, GOLM1, GOSR1, GPRC5B, GPX1, GPX3, GPX4, GRB10, GRN, GRPEL1, GRSF1, GSDMD, GSN, GSPT1, GSTA1, GSTO1, GUCY1A1, GUK1, GUSB, GYPC, GZMA, GZMB, GZMH, H1-10, H1-4, H2AJ, H3-3B, H4C3, HBB, HBEGF, HCST, HECTD1, HECW2, HEG1, HERPUD1, HES4, HEY1, HHEX, HIBCH, HIF1A, HILPDA, HLA-A, HLA-B, HLA-DMA, HLA-DPA1, HLA-DPB1, HLA-DQA1, HLA-DQB1, HLA-DRA, HLA-DRB1, HLA-DRB5, HLA-E, HLA-F, HMGCS2, HMGN2, HNRNPA0, HNRNPA2B1, HNRNPAB, HNRNPD, HNRNPF, HOPX, HP, HPD, HPF1, HPX, HRG, HS3ST1, HS3ST3B1, HSD17B12, HSP90B1, HSPA1A, HSPA1B, HSPA5, HSPA6, HSPA8, HSPB1, HSPG2, HYAL2, ICAM2, ID1, ID3, IDH3B, IDI1, IER2, IFI27L2, IFITM1, IFITM2, IFITM3, IFNGR1, IGFBP2, IGFBP3, IGFBP4, IGFBP5, IGFBP7, IL13RA2, IL1R1, IL32, IL6ST, IL7R, ILF2, INHBB, INSR, IQGAP1, IQGAP2, IRF2BP2, IRF2BPL, ISG20, ITGA1, ITGA2, ITGA6, ITGA9, ITGB1, ITM2A, ITPRID2, ITSN1, IVNS1ABP, JAG1, JAG2, JAK1, JAM2, JUN, JUNB, JUND, JUP, KAZN, KCNJ2, KCNN3, KCTD12, KHDRBS3, KIAA1586, KITLG, KLF10, KLF11, KLF2, KLF3, KLF4, KLF6, KLRB1, KMT2E, KPNA2, LAMA4, LAMB1, LAMC1, LAMTOR1, LAPTM4B, LDHA, LEPROTL1, LGALS1, LGALS3, LGALS3BP, LGMN, LIFR, LIMD2, LIMS1, LITAF, LMCD1, LOX, LPAR6, LPCAT2, LRG1, LRRC32, LRRC55, LRRFIP1, LRRFIP2, LTAP1, LTC4S, LY96, LYN, LYPD2, LYPLA1, LYPLAL1, LYSMD2, LYVE1, MAFB, MAFF, MAN1C1, MANF, MAP1B, MAP4, MAP7D3, MAPRE2, MARCHF3, MARCKSL1, MARCO, MASP1, MBD4, MCAM, MCTP1, ME2, MECOM, MED10, MEF2C, MET, METTL26, MGLL, MGMT, MGP, MIA3, MICOS10, MIDN, MIEN1, MKI67, MLEC, MMRN1, MMRN2, MPHOSPH10, MPZL2, MRC1, MRFAP1, MRO, MS4A4A, MS4A6A, MSN, MSRB3, MT-ATP6, MT-ATP8, MT-CO1, MT-CO2, MT-ND2, MT-ND3, MT-ND4L, MT-ND5, MT-ND6, MT1A, MT1B, MT1E, MT1F, MT1G, MT1H, MT1M, MT1X, MT2A, MTCH1, MTPN, MTUS1, MUS81, MXD4, MXRA7, MYC, MYDGF, MYH9, MYL12B, MYL6, MYL9, MYLIP, MYO10, MYO1B, MYOF, MYRIP, MZT2B, NAA10, NAA38, NACA, NAMPT, NASP, NBN, NCK1, NDRG1, NDUFA11, NDUFA13, NDUFB11, NDUFS5, NDUFS8, NECTIN2, NEDD9, NES, NFIB, NFKBIA, NICOL1, NID1, NIFK, NKG7, NOP16, NOP53, NOSTRIN, NOVA1, NOX4, NPL, NPNT, NPR3, NPY1R, NQO1, NR5A2, NRP2, NT5E, NTN4, NUDC, NUDT16, NUDT2, NUDT4, NUFIP2, NUP62, NUPR1, OAZ2, OIT3, OLFM1, OPTN, P2RX4, P3H1, PAF1, PAFAH1B2, PALMD, PAM, PARP1, PARP14, PASK, PCBP1, PCGF2, PCSK5, PDCD2, PDE4B, PDGFB, PDIA3, PDIA4, PDIA5, PDIA6, PDK4, PECAM1, PER1, PHACTR2, PHLDA1, PIEZO2, PIM3, PIP4K2A, PKIG, PLA2G4C, PLAC8, PLAT, PLIN2, PLK2, PLLP, PLOD1, PLP2, PLPP3, PLSCR1, PLVAP, PLXDC2, PMAIP1, PMP22, PNP, POLR1F, PON2, PPCS, PPDPF, PPFIBP1, PPIA, PPIB, PPIC, PPIE, PPP1CB, PPP1R14A, PPP1R3B, PRADC1, PRAF2, PRCP, PRDM1, PRELID1, PREX2, PRSS23, PSAP, PSEN1, PSEN2, PSMA2, PSMA4, PSMB9, PSMD12, PSME1, PTGFRN, PTP4A2, PTPN1, PTPN14, PTPRB, PTPRM, PTTG1IP, PXDN, QKI, RAB20, RABAC1, RACK1, RAD21, RAD23B, RAMP2, RAPGEF5, RARB, RASD1, RBP1, RBP4, RBP7, RCBTB2, RCSD1, RDH11, RDX, RELN, RFLNB, RGCC, RGS1, RGS2, RHBDF2, RHOB, RHOU, RNASE1, RNF144B, RNF4, RNF7, RPF2, RPL10, RPL11, RPL12, RPL13, RPL13A, RPL19, RPL22L1, RPL23, RPL23A, RPL24, RPL26, RPL27, RPL27A, RPL28, RPL3, RPL30, RPL32, RPL35, RPL35A, RPL37A, RPL38, RPL39, RPL41, RPL5, RPL6, RPL7A, RPL8, RPL9, RPLP0, RPLP1, RPLP2, RPP25, RPS10, RPS11, RPS12, RPS13, RPS14, RPS15, RPS15A, RPS16, RPS20, RPS21, RPS23, RPS24, RPS25, RPS27A, RPS28, RPS3, RPS3A, RPS4X, RPS6, RPS8, RPS9, RPSA, RRBP1, RRM2B, RRP7A, RSL1D1, S100A10, S100A11, S100A4, S100A6, S100A8, S100A9, S1PR1, SAA1, SAMHD1, SAP30, SAT1, SBDS, SCARB1, SCPEP1, SCRN2, SDCCAG8, SDF2L1, SDHD, SDS, SELENOP, SELENOS, SELENOW, SEMA3F, SEMA3G, SEMA6A, SERINC1, SERINC3, SERPINB6, SERPING1, SERPINI1, SET, SF3B2, SFPQ, SGK1, SH3BGRL3, SH3TC1, SIVA1, SKIL, SLC1A4, SLC25A5, SLC25A6, SLC27A3, SLC2A3, SLC2A9, SLC31A2, SLC3A2, SLC40A1, SLC45A4, SLC7A8, SLC9A9, SLCO2A1, SLCO4A1, SLFN5, SLIRP, SMAD6, SMAP2, SMYD2, SNAI1, SNCG, SNRPD1, SNRPD2, SNTB1, SNX13, SNX2, SNX3, SNX4, SNX5, SNX6, SNX8, SOCS1, SOCS2, SOCS3, SOD2, SON, SORBS2, SOX18, SPARC, SPARCL1, SPESP1, SPINK1, SPRY1, SPTAN1, SPTSSA, SRGAP2C, SRGN, SRM, SRP72, SRP9, SRSF2, SRSF7, SRSF9, ST13, ST6GAL1, STAB1, STAB2, STAT1, STC1, STMN1, STOM, STT3A, SULF1, SUPT5H, SVIP, SWAP70, SYAP1, SYNCRIP, SYNPO, TACC1, TAF7, TAGLN, TAGLN2, TAP1, TAPBPL, TAX1BP3, TBC1D4, TBCB, TCIM, TERF2IP, TES, TESC, TF, TFB2M, TFF3, TGFBI, THBD, THBS1, THSD7A, THY1, TIAM1, TIMP1, TIMP3, TINAGL1, TLN1, TLNRD1, TM4SF1, TM9SF3, TMBIM4, TMCC3, TMED2, TMED4, TMEM100, TMEM106C, TMEM123, TMEM140, TMEM14A, TMEM165, TMEM204, TMEM245, TMEM273, TMEM37, TMEM47, TMEM70, TMSB10, TMSB4X, TMT1A, TMTC1, TMTC4, TNFAIP3, TNFRSF19, TNFRSF1A, TNFRSF4, TOMM20, TOP2A, TOX2, TP53I11, TPGS1, TPM1, TPM4, TPST2, TPT1, TRAF6, TRAPPC1, TRAPPC2L, TSC22D1, TSHZ1, TSN, TSPAN12, TSPAN6, TSPAN7, TTR, TXNIP, UBA52, UBC, UBXN4, UFL1, UGCG, UPP1, UQCR10, UQCRB, UQCRH, URI1, UTRN, VAPA, VCP, VEGFC, VIM, VKORC1, VMO1, VPS28, VSIR, VWF, WAPL, WARS1, WASHC5, WASL, WBP11, WDR43, WIPI1, WWTR1, XBP1, YBX1, ZBTB16, ZBTB46, ZBTB7A, ZEB2, ZFP36, ZFP36L1, ZMAT3, ZNF331, ZNF451, ZYX
